Gene lists read by software from the paper's tables and supplementary files (Rummagene). Names were converted to human gene symbols, whatever the organism studied; row order is not kept.

Genes (1421): RPL21, OXSR1, NPHP3, RXRA, FNIP1, VCAM1, PSIP1, TMEM17, ATP7A, FCER2, LBX1, IFNE, SLC44A2, EGLN3, PARP1, CERS2, NPFF, AXL, MDFI, KREMEN2, NR1H4, AHCTF1, CD4, ATP2B1, TNIP2, CDKN2D, STAR, CDC14C, BRAF, HIKESHI, BRIP1, MOB2, SLC24A1, PTPN22, MAP1A, PLXND1, NUBP1, ZNF639, ATP11B, INPP5D, PRKCB, KCNK6, PAEP, GSTM2, RPAP2, USP44, UBA2, EP300, COX6C, CR2, NEURL1, ATP6V1C1, NUP133, RPS21, DAG1, SIRT4, CCDC22, NR1H3, DMD, RHBDD1, ENY2, GGTA1, PAFAH1B3, MBOAT4, FANCG, ENPP2, ALG13, BTG1, HSD17B4, ABAT, ONECUT1, RAMP2, RIC8B, SLC25A41, ATP6V1G3, HTR2B, HTRA2, DRD2, CTSB, RMDN2, PSMB9, PDE3A, UBD, TDRD7, DMBX1, FZR1, UBA52, ADAMTS17, C2CD5, SLC16A2, GATA2, MYH9, HRAS, RPN2, TGFA, IL1B, APOB, C4B, ATP5F1C, ITGB2, GNG4, FJX1, CPEB4, COL1A1, ENDOG, WNT4, OTOF, PCNA, ZNF268, SHANK1, GTF2H2C, FOXC1, ITGA9, TRIM38, MCM8, SYT3, SYK, LMAN1, ASH1L, CPSF4, OGT, RPLP0, STX6, FBXW11, RUSC1, BLOC1S6, USP32, ASS1, TTI1, TMEM67, STAC3, MARK2, JPH2, PDPK1, TNIK, GTSE1, LILRB1, SARM1, FAS, SORD, ENDOU, HIP1R, FTCD, KCNK18, SDHA, SORBS3, UBR5, PDIA3, ERAP1, IVD, CCL2, DUSP5, IDH1, SPCS3, MAP2K5, RPL22, TNIP3, ULK1, ATP2B2, FSHB, GSPT1, P2RX3, THOC3, WHAMM, STK4, MYO7B, TNKS2, TMED7, TNF, ROCK1, SERPING1, TOR3A, COL5A1, HSD17B3, IL2RA, NUP54, SORT1, TYW1, LEFTY2, PSMA2, KIRREL2, ETV6, TFE3, EDNRA, SRC, CREB3L2, NUP93, PKN1, FGF2, SYT2, ATP5MG, GTF2IRD1, USF3, AGRN, PRKAA1, SMAD4, RHBDD3, CCL13, INHBA, PCBD1, NT5C, ST3GAL2, FOXF1, LAT2, SOX3, SP1, TEK, SYTL2, MBTPS1, MAG, EFNA1, ABCA12, CUL1, TSPY1, CACNG3, CCL11, CFTR, SKOR1, DERA, SWAP70, CTSK, INPP5F, UHRF2, GRIN2A, GDF7, AKT1, ARID3A, NRP1, ISY1, SATB1, RNMT, ESR2, IFNL1, FUZ, PYY, NRG3, ETV3, PSMC3, ASPN, CCT4, NOD2, MNAT1, FABP6, PECAM1, KISS1, BMP2, BDKRB2, CD46, PSMC2, RACK1, UNC5C, ARF1, IGSF21, KIT, DZIP1, PAN2, E2F1, MGP, PGAM4, RSAD2, TCF21, RIPK2, BCLAF3, CRHBP, CCNB1, PSMB2, ADCY8, CALU, TRIB1, CRMP1, RHOXF1, TP63, DHX9, GALK1, B3GNT7, PDE4D, GRHL2, SH3BP4, TOPORS, PKD1, NEK7, POT1, ABCB9, SLC67A1, RAB11B, SEC11A, BMP3, MYO5B, TDP2, PPP2R1A, SEMA5A, PREX1, KASH5, COL6A3, MAS1, BARX2, MSX1, SOX5, DCUN1D5, PHLDB2, AGK, NR0B2, NPFFR2, GDF3, SLC1A7, PRKAR2A, AIM2, PGPEP1L, SLC6A20, SCAMP5, SLC11A1, CLDN3, GCLC, AOAH, H4C1, ACVR1B, BRMS1, JMJD6, ST3GAL6, AKR1B15, KCNJ11, NEUROD1, GNAT1, GSTP1, PYDC2, POU2F2, IRAK4, CTRB2, UGT1A8, CCDC47, PML, HSPG2, SYT11, YWHAG, NXNL2, YES1, PRKCA, IFT46, VAC14, CHRD, LRRC47, HACD1, COX5A, FBXL15, CEP57, FGFR1, KCNH7, POMGNT2, BBS12, TUBGCP4, NUTF2, ACAD8, RAB13, NTHL1, L3MBTL1, ALDH18A1, EXOSC6, LEP, UPP1, DVL3, RB1, PROZ, TRAF6, CIART, EIF4E, NOG, NDUFA7, P2RX5, BAX, TEX38, SUZ12, LHX1, GNAS, SLC2A1, GCDH, PIGZ, IGBP1, CHSY3, FYN, SPTBN2, RPH3A, BRD8, FOXO4, SLC26A7, ADCY7, HLA-DMB, TFAP2A, ABCD3, TRIM16, C1QBP, IL2RG, MICU2, PEX5L, UNC13A, DCTD, SOX7, TNFAIP8, AGER, PRKD1, KLF15, TDG, POLR2K, CCL8, COX10, TBX5, RIGI, PDGFRA, RBM15, RNASEK, SERPINE1, PAK1, OTX2, NKAP, PPY, CLCN1, CHMP7, HLA-DRA, EYA3, SLC36A3, GCK, ATP6V0A4, MED12, SLC25A12, LAG3, LSM3, ANKRD28, SMPD3, NMS, KDR, ILDR1, TPD52, CSTF3, GRIN1, SLC39A13, BMP5, DROSHA, ABCA4, RCC2, IRF5, MAPK15, BCL2L11, UVRAG, AKR1B10, TBC1D10C, CHMP4C, THBS1, IL2RB, CA1, PRKAA2, SOX15, P3H1, FGF4, RHOA, EPB41L3, PIAS2, SLC25A52, ROBO2, SNAI2, ETV5, SRPK1, GALNT13, GLMN, OR8K5, MT3, FGFR2, CARMIL1, NRG4, GSTO1, CHD8, OR5A2, GRB2, AVP, CPSF7, MED20, ALDH1A3, GPC3, LIF, SMAD7, IGFBP5, STOX1, ZP4, SLC38A9, MYOCD, TC2N, ATP1A1, SRSF6, FHL1, CCPG1, COL11A2, GBF1, KISS1R, PTK6, LTA, APRT, LGMN, SLC22A6, GRIK2, DNAH11, ATP1B1, MCM2, EXOC7, RGS7, LAX1, PPBP, IRAK1, CHD1, MYLK, CGB2, CD86, TGFB1, STARD13, EPHB2, WNT7A, DCSTAMP, S1PR1, CDKN2A, PDCD5, TNK2, HMOX2, EGFL7, ARL6IP1, PIK3CB, H1-0, PRP4K, NME2, RAD51B, HTT, RPE, ELOVL4, MTNR1A, RPP25, ESRRA, RPS15A, TBC1D8, RGCC, CACNA1A, ABCC9, DLG2, RALA, CSNK1A1, HNF4A, PHB1, TERB1, OLA1, ADCY3, IL13, EPGN, H3C6, FGF17, RASIP1, CST3, HMOX1, AKAP13, SLC25A39, PAX5, HIP1, SLC8A3, PLAC8, PPARGC1A, TBXT, TIAM2, NAA16, DNAJC15, ING2, DPYSL2, CNOT12, SIX1, PCYT1A, POLR2J, CD48, SMARCE1, SERPINB5, C2CD2L, BAG6, CIITA, NOS2, ACTB, GRM1, VCAN, FRS2, RPL36, MEF2C, CALR, TNFRSF11B, CD40, AURKA, GPR132, CARTPT, ARHGEF16, CENPH, OAS3, PIK3R2, CHORDC1, GRID2IP, ZNF746, GJA1, SH3PXD2B, CASP9, ALDH1L2, HSPA5, HNRNPC, GLUL, CD209, CAPZA2, PRMT7, PTGER2, TPO, ABCG8, VASP, C5AR2, FAP, PFKFB2, GBE1, CCDC62, MAJIN, IRF1, GOLGA2, ANAPC11, NUMB, XBP1, SLC34A1, SMC2, SLC25A27, TTR, VPS4B, FXYD1, PIGF, NEDD4L, RPL27, FMO5, OLR1, MFGE8, MTM1, OPN4, EDA2R, SNX32, RBL1, UROS, NLGN4Y, SPAST, KRT76, CD1D, RPL38, DLGAP1, GRM8, ITPKC, IL12A, ATG9B, PLA2G4A, TNFRSF14, CD3G, SLC30A7, PABPN1, TGFBR2, IMPA1, APOE, SNW1, SHMT1, TSPYL2, PRKCI, CBX8, OXTR, IKBKB, ASCL3, PPARD, PAX2, NPHS1, TCTN3, DHCR7, FGF16, ASTL, ZNF385A, BCAS3, TYK2, TMED5, ATP13A1, TGS1, OTOA, TCERG1, SNX6, CAV3, TAF13, VAMP2, RELT, ARHGEF5, MED31, TP53, ACVR2B, USP4, LRP5, PSMD2, ATP5PF, GOLGA1, IL2, RAF1, AGO2, RAD51C, CYP27C1, ARPC5, SALL1, CASQ2, IFITM1, LIN7B, SLC7A7, MTDH, PPIP5K2, KCNIP1, PJA2, AK3, PPP1R17, SYT13, POGLUT3, SOS1, FGF1, ERCC1, AP4S1, WRN, PAK2, HADHA, EIF3F, A2ML1, HMGCR, ANGPT2, GADD45A, MVD, CCL25, DDIT3, VPS35, PRKCQ, GAS6, NELFB, AIMP1, KATNAL1, PSMD8, ABCC4, CDCA5, TXNDC8, PGR, COL1A2, HMGA1, TRIM28, SREBF1, MTMR14, CATSPER1, TBXAS1, PLA2G4D, TNFSF4, H4C15, SUCO, DEGS1, ABCA7, DDRGK1, TNFSF14, TEKT4, NCR1, PTPRE, KCNQ1, TGFB1I1, CDC42EP1, CRY2, RPS3, DYRK1A, RELA, IFNL2, PRKAG2, ADSL, DGKE, NRG1, RAB33B, SLC7A11, NAT10, YKT6, MUL1, NOP58, ANG, YWHAB, ABHD12, SLPI, AP1M1, ADCY9, MYBL2, UCHL3, SLC38A3, TRAT1, PSD4, ANAPC5, DNASE1, ITPR2, TRADD, PPP2CA, MLLT3, PHOX2B, AKR1C4, NOS1AP, ARFGEF1, IFI16, OPRK1, PIM1, ATN1, ARHGEF12, LYN, TNFSF11, TNPO3, APP, KCNK1, SLC6A1, TWIST1, FEM1B, PGLYRP3, BRCA2, GALNT2, ARHGAP5, HCK, IFT74, CTSG, PPP1R13B, RBSN, PRKACA, CUBN, TNKS, SCARF1, UNC13D, CMKLR1, IRS2, ATP10A, GNA13, PIDD1, CAPN7, PROS1, CENPF, PCDH11Y, TOMM5, KDM3A, CNGB1, SYNE4, RBM5, VLDLR, KIF20B, SCNN1G, SLC36A4, FZD4, MAP3K4, BAD, DYNLL1, PTH, ANKRD1, HSP90AB1, PLK1, XPNPEP1, SECISBP2, FST, ECHS1, ZWINT, GPX1, MEN1, CHRNB2, ZBED3, RANBP6, BMPR1A, IL11, KRT84, CD151, AKR1C3, PDE6H, ABCG2, UBE2V1, SNX3, PRDX1, PAQR8, POLR2L, EIF4ENIF1, KLKB1, VANGL2, IFNA16, MDM2, CHCHD10, USP33, CYP19A1, EPHA1, CTDSP2, GRHL3, PRR5L, RNF217, EDA, FLOT2, CCAR1, DDX41, AVPR2, ALX4, AP4B1, CHMP4B, TCTN1, NPHP4, HRC, MSH2, TH, AMER1, GSX2, ADRA2C, PDGFRB, P2RY2, TRPC6, CCL21, KANSL2, CDC42EP4, SCARB1, EFHC1, FOXP1, PSAP, PIK3C2B, PSMC5, H2BC14, TBX2, TPR, KCNE5, DNMT3A, PANX1, UQCRB, PPFIA1, PHIP, RABGGTA, SPAG9, NEK6, BEST1, PKDCC, RPL22L1, BCR, PTGS2, H2BC12L, FZD6, GHSR, PMAIP1, CDHR1, SCARA5, SCAMP2, MOCS1, SLC10A6, TSC1, WNT5A, HACE1, LRP4, DIO1, TESC, CXADR, VDR, U2AF1, WNT2, FGF3, SYT16, HLA-DRB3, CACNG7, PSMC6, VEGFA, GABRP, FMOD, BRD4, KMO, ADAM29, KCNJ10, SEMG2, KCNIP2, FUT5, PSME1, GTF2H2C_2, MAP2K7, IFT20, HDAC2, HTR2C, BCL2, PCDHA2, GLIPR1L1, NUSAP1, IL10RB, PRKAG3, ARPC4, FNTA, ACTG1, SULT2B1, ATP6V0E2, GNG10, MRPL39, CRK, SLC40A1, OR1L6, PDE6A, OSBPL7, OR2G2, PPIF, MT1H, IL10, DVL2, PFN1, DAZAP1, CMTM1, ALOX15, ITGA8, DRC9, C8orf44-SGK3, QDPR, OBSCN, TOE1, S100A9, DNAJC13, KCNG2, FDPS, FRAT2, RFTN1, FBXL4, EEF2K, PLEKHO1, BCAM, SNPH, CYB5R5, LGALS3, NDUFA8, NR0B1, KCNJ3, FMR1, GAPDH, GRIN3A, MTOR, MAPK9, KRTAP13-4, MYT1, SIRT1, CDK5RAP1, GAST, FBH1, ATP6V1H, PRDM4, DLGAP2, ZFYVE26, PTGER4, ELSPBP1, HAO1, CDC34, WNT9B, NF1, CXCL11, HERC2, NUP42, HIF1A, S1PR2, PGLYRP2, CBARP, NEDD1, GTF2H2, IL6, HLA-DRB5, INSL5, RPL10A, DCPS, VRK3, RACGAP1, LRRN1, SNAI3, NQO1, SETX, RAG1, GPC1, MAEL, EFR3A, IQGAP1, PDGFB, ITPR3, MAGOH, LDHB, CALCA, PSMD12, SRD5A1, SRSF7, SNAP47, WNT7B, SLC25A2, LATS2, NTRK2, C3, FGF5, RPUSD1, GALNT7, TLK2, IRAK2, KHDRBS1, ZNF451, COL2A1, TBCCD1, NME4, MYADM, ZFP36, H2BC17, APOBEC3F, NEDD4, CDC37L1, MSN, TTK, CDK11A, VAMP8, MRPS33, DAB2IP, STX2, PTEN, RARA, CDH23, CRABP2, RECQL5, ZC3H12A, FAM13B, SMURF1, H3C10, CDY2A, ERLEC1, CRBN, ABCB11, SHROOM1, IRF3, RDM1, HNRNPU, RANBP17, TRIOBP, RORA, RPL13A, XCL1, NMU, TRIB3, BATF, RNF181, SYNDIG1, DSC3, ZYX, CIB2, CD14, PON1, CHST8, PDE4C, PCSK4, DNAI2, MOS, CLCN3, CHI3L1, FCER1G, CEP20, SLC60A2, WNK4, NKX2-1, PID1, HEXIM1, GBGT1, FGF11, DPP4, NCS1, EXOC3L1, SFXN5, APC, RIOX1, CBL, PPIB, SCAMP1, RETREG1, NKAIN2, NPBWR1, MCCC2, NTS, ZFYVE19, CYP17A1, GAMT, WNT1, CYP1A1, OR2T34, SPICE1, DDX3X, GRM5, PSMA6, AP2M1, LIMS2, ARHGEF9, ERBB4, DAPK3, MAP2K6, PDK2, DAB1, NTRK3, CARM1, TMBIM6, MAPKAP1, CHAMP1, OR2M3, NR1D1, WNT16, SYP, NOS1, POLR3A, LEF1, ODF2, TCF7L2, UTS2R, TTC21B, EFNA5, BCAR1, CCR2, CCDC85C, PTK7, NKD2, HK1, PLK2, GOLPH3, CNGA1, GNGT1, RBM3, PIP5K1B, MAPK1, LBP, PLCE1, BBS4, GTF2H4, IL3, MSX2, SOD1, MTPAP, ST3GAL4, ASCL1, SLC22A5, CPSF2, EGF, PLCG2, ETV4, PROM2, TP53BP1, FGF8, UBXN2B, SOX11, SFMBT1, CSNK2A1, TRPV4, PROX1, DEFB106B, PCYT1B, LASP1, SIRT7, TULP2, PNPLA3, HMGN2, OR8G5, PPP2R1B, ASB11, GHRHR, EHMT2, HMGB2, ADAMTS18, CCL5, PSMD6, PRDM1, ZHX3, FYB1, RBP4, ACTA1, PRPF4, CITED1, KCNN3, STAT1, CEP170, GALNT14, ISG20L2, LAMP1, HSPB1, FGF10, DCN, SASH1, DTL, HLA-B, ZBTB1, NPM2, SETD2, TRAP1, PQBP1, CORO1A, FAM110B, STARD3NL, ATL1, FBXO31, INSR, PARK7, PLPPR5, ZNF830, HUS1, JUP, IGF1, GRIN2D, MYC, F7, DACT1, CATSPER2, SEC22C, NUP50, BIN2, TAS2R43, ZFPM2, CRCP, ACMSD, FRMPD4, PMEPA1, DNER, DNAH7, TMEM59, UQCR10, METTL25B, PF4V1, PDK3, OR5I1, NUP205, SUV39H1, IL4R, DIRAS1, DENND3, MIB1, SNAPIN, ABCB4, PHLDB1, CYCS, HMX3, TRIAP1, H3C11, CDKAL1, SLC11A2, SOAT2, ABRA, ACP5, AR, IFT122, NLRP2B, UAP1L1, CRABP1, KNL1, COX11, SEPHS2, CDCA8, NCK1, CDC7, ENO3, MYO5A, ATAD1, RPL11, ARMS2, MTRFR, CISD2, CD28, PGAM1, CALM3, BARHL2, ANKS1B, ALDOB, COL4A3, NUP155, INS, SHH, HRK, SEH1L, POLR3D, STT3A, OS9, ADM, RGS11, RPA2, DCTN1, PSMB10, PRKDC, ZBTB17, TNC, MLXIPL, GLRA1, NSF, NPPC, PSMA7, PIBF1, PSMB3, AVIL, CBLC, CACNA1G, TLR3, AXIN2, PRKCD, ITGB1BP1, L3MBTL2, AP2A1, S100A8, FEZ1, EXOSC4, THRA, WWTR1, KCNJ15, MAP3K6, ADGRA2, PTBP3, SMPD2, IL31RA, CCNT2, TBC1D5, GFAP, BTC, RNPEP, SMTN, RRP8, LMNA, RBP3, KLK8, LUM, CNR1, ASPH, GPM6A, STON2, ID2, NPPA, PPP2R3B, NHEJ1, HDGFL3, TCTN2, SMARCA4, CASP8, RAB14, HUS1B, APOA1, PTPN6
Column: pone.0200003.s006.txt--Unnamed_98

Genes (1410): AVPR2, RAB12, DTX4, SLC22A6, PKP2, CST8, TRMU, TPPP, KIR2DS3, SPRR1A, HMBS, CNOT1, SLC22A4, ANGPT2, USP22, SIX2, RELA, GGPS1, CLIC5, AXIN2, PTGER4, RORA, THAP5, ATP6V1E1, TMED10, RGS14, MORC2, THBS1, IFT20, KCNQ1, HLA-DRB1, B3GNT4, TNKS, CNEP1R1, TRAPPC10, DDX39B, SLC25A10, CCDC62, IL1B, ADCY1, COG7, BPGM, PROM2, BCKDHA, WAS, HTR1B, UGT2B11, TYRO3, IL2RA, AIFM1, CCNA1, DAPK3, SCN1B, IRAK3, SLCO1C1, ATF2, MICB, RFLNB, ACAT1, GDNF, AGER, ABTB3, FGFR3, H4C4, YWHAH, KANK1, PIGB, TP53INP1, YIPF6, SYT17, OSBPL7, WIPI1, PRNP, TRIB2, CADM1, TRIT1, MMP26, ERCC3, HLA-DOA, SEMA7A, PDCD11, PSMD8, LY6H, SOCS5, SEMA6A, RAB1A, PAX2, SLC26A3, ROBO2, APP, GNG3, CDC7, RBL2, TRIM6, PDK2, OPRK1, MTNR1A, ATP1A2, MRPL51, LAPTM4B, ESR2, OR2T12, CNOT6L, GHSR, ACER2, CALCA, ATP5MC3, CHMP4B, CDC25C, SYNCRIP, PIBF1, PORCN, PPIL2, TDRD7, ZFP36L2, STK39, CPNE1, EHHADH, MED1, COPE, AARS2, DOCK6, MICU1, PITX2, CYP8B1, PCNT, ATXN3, PDE3A, TRPC6, EEF2, EXOSC2, PHOX2B, POLR3A, FAP, F2RL3, FGF18, MARVELD2, RAPGEF3, PELI1, GSK3B, RAB11B, ITGB3, ARRB1, SERINC3, PTP4A3, ITGB1, SNAP29, CSF1R, TRPS1, HSPH1, PDGFB, AJUBA, TYMS, SENP8, TNFSF4, BAD, MED6, PRDM2, CR2, HBE1, SLC10A1, CUL3, AP3B1, HAPLN1, HPN, FGR, EXOSC5, PGAP3, WNT2, UTP11, BLNK, MTRFR, SLC25A33, PIK3R1, AMY2A, CD24, OR1A1, IFIT2, PIRT, H1-4, TLX3, USF1, SNIP1, NR6A1, HMGA2, TUBE1, DDB2, PLA2G1B, PLA2G2F, MYLK3, BCL10, PCK1, SYNJ2BP, AFG3L2, SRSF3, ACSL5, CCT5, CTDP1, HYAL2, REST, PLD6, AGBL2, ANAPC13, KCNK15, CHEK2, SORBS1, PLEKHA2, POLR2F, KGD4, HOXA1, DDX11, PPM1J, H4C6, USP14, GRIA1, LTBP4, RIC1, WT1, CD2, CISH, CHST11, EDN1, HOXC11, RALA, SDHAF2, NEK8, SLC26A1, CD86, CSNK1D, RRAGA, F2RL1, RHBDL3, INHBA, AKAP6, CENPT, TXK, ONECUT1, LDHB, MKKS, SERPINF2, CDH15, NECTIN2, NPM1, ABCG2, SRC, ATF3, PSMD10, CYB5B, NRG1, TBC1D10A, GREM1, S100A12, FDX2, PDGFRA, RAB8A, AR, PPT1, ITPKC, PPP3R1, SAMHD1, MAP3K7, TENM1, SPHK1, UGT1A7, SORT1, UBQLN2, DAD1, RGS16, LIPC, BCOR, ATP6V1E2, INSM1, BAX, LDHAL6A, SLC38A6, NUP107, DEFA4, UBXN8, TACC3, CYP2E1, SLC6A17, SLC9A3, KLK8, RABGAP1L, PLA2G6, SSU72, PDCD10, AKR1C3, JUP, DEPDC7, CACNG1, GRM6, TLN1, MMP24, RIMS1, NRP1, GLUD2, HLA-F, SH2B1, RGS8, CNIH2, DCUN1D2, PSMB2, FGF2, UGT1A9, SCRN3, PARK7, RELN, EPOR, CCT4, HOXA11, ATP6V1D, SLIT2, RPL39, WDR77, GNAI3, GAMT, XRCC3, USP16, RPS2, PLSCR2, RB1CC1, ADCY6, AGT, GART, SYCP3, ARL8A, MAP4K5, RARS2, TRIAP1, SLC25A37, SASH1, CHMP1B, VWC2, COL4A1, BCL6, MRPL9, PBLD, NEK5, DBNL, SF3A3, PECR, EREG, LGALS1, E2F4, PCM1, SMURF1, SIAH2, TCTN1, SLC25A4, CDIPT, RALB, ACADS, FBXO5, DAO, ERAL1, TERF1, TMEM79, EXT2, NR2C1, EIF2AK2, PCDHA7, CBS, NFE2, SLC12A9, GJA3, H1-1, PIN1, PGAM2, KCNIP1, SLC6A7, DYNC1I1, PTCD2, PPAT, PSMC1, VAV1, GAS2, CACNG8, FLVCR1, PSMD5, SLC2A2, PTPRN, TGFB2, IMPA2, GM2A, PTK7, ZNF830, IL10, SPRY2, ARPC2, FZD10, IST1, SACK1D, CD36, CEBPB, VTN, COL2A1, SDC4, IRF6, IL2, PDE11A, BDKRB1, BUB1B, ZKSCAN4, KCNJ12, AVP, PON1, PANK4, ANAPC7, PSMC3, JUND, CITED1, TPH1, RAMP2, FCGR3A, IRAK1, HOMER1, SLC6A13, EPHB2, APOL2, SFRP2, TFR2, GNAS, CHMP2A, RHOJ, RAPGEFL1, KCNJ11, SOX9, OTX1, URI1, MAPKAPK2, MPC1, GDF9, S100A8, STAT1, ZNF521, TLR1, LRP1, ACVR2A, DICER1, PSMD7, MYADM, IRX5, GLI3, CDC45, H4C5, UNC119, MMP13, AKAP5, FGF7, CRY1, PPIH, PAX8, IFNA13, PGM3, EHD3, GFRA2, HRAS, GBP5, SLC9C1, LHB, KIF24, SLC38A1, DDX42, TTLL6, PSMB7, SLC34A1, IFNB1, RPL10, DGCR8, PIM2, DHRS3, COX19, HECTD4, PIK3C3, ENAH, KCNH2, POLR2A, ODAD2, SLC12A1, SOCS6, SLC35H1, PIK3CD, PSAP, MTAP, SERPINA12, SRGAP2, ATP11C, EGFR, RECK, PTGS1, CRTAM, TMEM163, FGF3, CHL1, AUNIP, FXN, LCK, CCNB1, SIRT1, APIP, IRAG1, RDH10, SLAMF1, PDXP, ZFYVE27, RAB6A, OR4L1, NPR2, PALM3, IGSF9B, PIK3R3, STUB1, PSMC5, CACNA1F, LIN9, HMGB1, MMP23B, NTF3, SLC4A4, MST1R, SERPINA1, TRIM9, NDUFS3, CAPRIN1, FCRL5, ADAMTS13, ARHGAP35, IDS, ZMIZ1, CLASP2, WFIKKN2, TGFBR1, FGF1, SMG8, SYTL3, CHAD, DMAP1, ATF4, MYH6, EPHA4, SERPINE2, GPAT4, VEGFC, ITPR1, PPP3CB, NLRP3, NFYA, NDNF, SLC25A13, AGTPBP1, ZBTB1, IL4, FZD5, BET1L, HDAC2, DCLRE1C, PARD6G, KL, APOA4, BRCA2, DCAF17, ZC3H8, NUCLEOLIN, DCN, RPE65, MOCS1, SLF1, AP3D1, PRAMEF2, PLEKHH2, MAP1LC3C, FGG, H3C6, CXCL12, SCNN1A, CREG1, TMBIM6, RPS28, BMP2, P2RY1, PFN2, CXCL8, OPRD1, TAS2R39, ZC3H3, DBH, HNMT, ERLEC1, ZBTB46, SYCP1, ORM2, POLR2C, WNT3A, NEK3, RFK, MAPRE1, GK, EFNB2, MRM3, LCP1, GNB1, PPFIA2, KCND3, GCM1, ITCH, KCNA3, U2AF1L4, SCNN1G, ASB5, PARP1, PDLIM5, ELOB, CSF3R, SLC35B4, DPPA3, LPL, UGT1A6, SMARCA5, DEFB119, FSHB, NDUFB6, ARHGEF11, HLA-E, GSR, FKBP7, IL18R1, PSMB3, ZC3H11A, UBA52, TAF1B, TEX14, FGF10, BGLAP, ZDHHC14, RPS23, CDC23, EP300, RPS16, MT3, FEN1, RGN, NCKAP1L, ACKR1, KCNJ4, KAT2B, ATP5IF1, LIG4, STC2, BUB1, HNRNPD, FBXW7, TLR4, KANK2, SYK, LEFTY1, MECP2, CERS2, CHPF, DNAH7, LYN, CD74, ADGRE2, ARCN1, HRC, SLC5A12, POFUT2, HADH, STX12, NDUFAF2, TBC1D26, TRIP6, ACTB, CASP3, MSX1, ZKSCAN3, NIPA1, ESRRG, NDUFA8, PRKCD, TERB2, OPRL1, TMED2, IDH3G, RAB3IP, TRPM6, PINX1, SORL1, OR5A1, NME8, EVX1, ANGPT1, VIL1, FMO1, ADCYAP1, LEF1, CEMIP, TSPAN2, RAB31, EVI5L, ENG, SYBU, LPIN1, SEC61A2, BCL2, STIM1, KCNAB1, MOS, RFC5, ACVR1C, SLITRK5, HIPK1, SPTBN2, RNF216, GYS2, UBE2R2, SPINK5, PTPN11, PAX7, CAPN3, NDST3, MAPKAP1, B4GALT6, FGF9, VCL, HAP1, C1D, GNA11, ADRB2, CYP2D6, RPL6, MBTPS1, PRDX5, RPS3A, CUL1, ATN1, ECT2, PRKCQ, NUP43, TOMM20L, DMPK, GALNS, EIF5, SNX17, PIK3R6, SF3A1, RPL29, MDN1, EXO1, INSR, CENPW, HERC5, MIF, SLC4A2, SREBF1, NFATC2, IL1A, CTTN, TGFA, FSTL3, NPPA, FBXW11, OR51E1, DEPDC1B, SPART, ADAMTS6, PARP2, CALM1, H4C1, ITGB1BP1, AKR1A1, MMP9, RPL41, HES1, SLC6A4, HOXA10, VWA2, SRP54, GABRR1, EME1, LPAR1, RPS19, IFNA5, ATP2A1, SIRT2, OPN1MW, GNG11, JUN, PRDM1, SLC32A1, ACSL1, PSMB11, NOD1, SRRT, RBM8A, NKX3-1, OGDH, SERPINA2, PPP1R13B, FBXL14, SYCE1, PHIP, TRPC1, ELK3, SIGLEC1, AKR1C2, GUCY1A2, AKR1B15, MIPEP, SETD2, KIF22, NPNT, KIFC1, WDR45B, RDX, QRFP, GOLIM4, TMSB4X, COLEC12, POLD2, C15orf62, MLLT3, TRPM8, SLC25A46, HLA-A, AP1M1, MED14, GNPDA1, NEFH, ATOH8, ERCC8, PSMA4, KIF20A, SLC45A2, MID1, CXCL11, RFTN1, PSMC6, IFNA17, CASP7, NDFIP1, TPD52L1, SLC8A1, GNG13, ADNP, WEE2, COX5A, CAMSAP3, TXNDC2, DNM2, KIF25, SSTR5, NDFIP2, WDR59, GRM2, ENTPD3, ASH2L, SKP1, TLR5, HLA-DRA, NFE2L1, FOXC1, TFAP2A, ARX, CDK5, ARHGEF18, SC5D, RCC2, MIP, TUBB8, MAP1A, IL4R, GIPR, CFL2, IRF4, CCL7, NCOA1, MIB2, AP1G2, XAF1, GRM3, KNG1, SLC17A7, RPS6, RBP4, SUPT3H, KLK9, NFKBIA, PLOD3, UBL4B, ICAM1, CENPO, MRPL41, UHMK1, PRKACA, COA1, LIN28B, UQCR11, CD244, POPDC1, SOX10, PRKAB1, PLD3, ZNF384, CPEB3, CHCHD6, ALS2, PRAMEF22, MRPS28, TBC1D4, CLVS1, CDKN2D, PSMA3, UBASH3B, TP63, PSMD13, RAB27A, MC3R, ANKRD17, STARD9, CLC, MMP19, BLOC1S2, CPT1C, SYT7, IFNW1, EFNA5, ADORA1, CDKN2A, EPHA2, GPI, TIPIN, CYP26C1, PTHLH, PPP1R15A, PAFAH1B1, APOC3, CAV1, TNFSF11, MEI1, HIPK3, RB1, C20orf173, ATP6V0D2, PAPPA2, HCN2, AKT1S1, GIMAP5, FOXL1, LAP3, POLR1H, ACOD1, TRH, NOS1AP, IL23R, MAP2K1, TSEN34, CD3E, MRPL11, RPL13A, SPICE1, NRG2, ZBTB20, RAC1, PDK3, SCN7A, PSMB6, ADD3, GATA4, PTK2, IL17A, CFAP54, ZP3, ATP5MF, SFRP1, SERPINI1, INHA, PKD1, LIN7B, FCER1G, JPH1, FGF23, ATP5ME, PRPF6, NEK7, PDE6B, PTPN12, ADGRV1, USP27X, GATA3, ARL3, AP1G1, AMBP, SOCS7, C2CD4B, PML, B4GALT1, SMG6, PYROXD2, NANOG, DBI, TGFB1, CLDN7, RAET1L, MAP3K6, SCN3B, HRG, EZR, PHACTR4, MYH10, NEDD4, PSMA7, MCM3, ATM, DAB2IP, MTMR3, HJV, SMARCD1, DCTN1, SIPA1, SLC25A12, GDF2, PSMD1, ADAM17, RUVBL1, NOX5, PDK4, TRPV3, ST3GAL4, HBEGF, C7, PPARGC1A, IGL, DRD5, SSBP3, HOXD13, SEC61G, PYCARD, UBE2B, FOLH1, MTHFS, SLC4A10, TENT2, ATP6V0A2, B4GALT3, NCK1, HSF1, THY1, RPLP1, F13B, CDC34, PPP1CB, CSTF3, IRS1, NELFE, JPH2, MAD2L2, HDAC9, AIM2, SRSF7, PDCD4, UBE2N, EGLN1, IMPACT, GIGYF2, DEFB132, PRKCH, MRTFA, RPS10, CAPRIN2, CDK1, BIRC7, F3, GABRA6, MAPK3, CDC5L, CTSZ, GTSE1, MMP28, CRYAB, PSME4, NFKB1, TP73, VPS4B, ANAPC16, HLA-DMA, ESR1, BAMBI, CKB, RAMP3, ALDH6A1, PTPA, CALCOCO2, TNFSF15, PHF20, RPL26, MYBL2, WWP1, FGF14, NABP2, TNFSF8, YWHAE, ATP5F1A, NCK2, WASF2, NRARP, RABGAP1, CIRBP, SYCN, TUFM, EPM2A, NELFA, OTUB1, B2M, NPBWR2, SLC18A1, TBC1D10C, SOD1, GLB1L3, CNBP, WAPL, PROX1, PPP1R12B, LAMC1, CNGA2, SMG1, MEOX1, IL33, LIPA, CORO1A, SSTR3, DRD2, CHRNE, ARPC1B, HSPD1, ALDH1L1, TBK1, H1-8, S1PR1, CPSF7, DPM2, RNGTT, SPAST, H4C8, PDGFA, MBD1, KCNQ2, OR10AD1, MT1F, PAX6, SNAP25, CCR2, LEPR, SYNM, ADCY8, IRAK2, SRSF6, SSNA1, CYP51A1, HMGA1, PQBP1, RNASE4, PCDH7, CCIN, JMY, SHROOM3, LEP, TIMM44, CATSPER1, DGKA, GHRL, HNRNPK, IGF1, AHI1, TCF21, ERGIC1, RABEP1, ATRAID, ZYG11A, ARID5B, FOXJ1, NPB, TFEB, RBSN, IPO8, STAT3, LDHA, FASLG, COMT, RNF7, OMG, APOE, C6, OCA2, KCNAB2, CAP1, GABBR2, C1orf210, POLA1, RXRA, LCE3E, TKFC, SEMA5B, ZNF500, NTSR1, BMP4, MSTN, KYNU, LMX1A, GRIN2B, GATAD2B, MIDN, SCRIB, UTRN, UBC, LHX9, EPHB1, TBC1D15, PTTG2, AMBRA1, RPS6KA4, SLC7A2, CELSR2, P2RY13, RAC2, CDH2, DNAJB11, TNK2, PANK3, NIN, MYL2, LDB1, H3C2, AANAT, ARF1, HOMER3, MCF2, APOA1, CDK4, DDX1, GSK3A, WASF3, CPE, GABARAP, EDA, LILRB1, ANXA7, RING1, TRAF1, NUB1, CCAR1, F7, SLC8A3, THOC1, RAC3, BBOX1, NCOR1, ZCCHC17, ABCB7, PCGF1, TRPM1, STK10, RBM15, PLA2G4C, ANG, H3-3A, PYY, RAB21, GHRHR, IL20RB, WDR19, FFAR3, RYR1, WWP2, PTK2B, GLUD1, PLA2G2D, ZDHHC20, LUC7L3, GYPC, LHX1, TCP1, CLCA2, HFE, HOPX, NF1, VCAM1, SBNO2, PLAU, TIPE2, LONP1, DNMT3B, DLG3, PIPOX, RAD18, CHRNA9, MGAT5, SLC30A8, IFT172, TMCO6, PLCL1, IGF1R, CD63, RNASET2, NKX2-1, SATB1, VEGFA, RAP1A, ITGA6, XRN2, NPC1, ELFN2, AKAP8L, SBK2, PRKN, PRKD2, FN1, USP13, P2RX1, TOP2A, RPL24, PIK3CG, OR11H1, TRMT5, UNC13D, PDS5B, STK11, PRKAB2, RC3H2, SLC16A9, AHCTF1, ZNF675, ITK, INPP5D, ADAM2, SMAD3, SPP1, ENPP1, ATP5MG, CATSPER4, G6PC1, KRTAP10-5, PDZD2, KDM7A, SERPINF1, VPS33B, POLQ, CPT1A, CREB1, KNL1, SIN3A, RALGPS1, TNKS2, CDC42, SLC23A1, ARHGEF2, XCL1, CTH, GRB2, TREM2, BIRC5, ADGRL3, LSM3, E2F3, NR2E3, AMOTL1, CD300LG, ATP2B2, EML2, TRIOBP, JARID2, BACH1, OR2T10, SELE, EPO, CYFIP2, RNF175, TAF1, PAIP1, MANBA, ARPC1A, ADAM8, EXTL1, MYBPC3, RTN4R, TFPT, MAML1, RNASE11, GSTA1, PCF11, PRMT1, CIAO3, ASIC2, ADAMTS1, PLPP1, INSIG1, PLXDC1, CACNA1A, TUBA3D, EYA3, KMT2E, MEF2C, RAB23, CCL14, ATP1A3, CTSG, STN1, PAK1, ASPN, ADAMTS9
Column: pone.0200003.s006.txt--Unnamed_99

Paper: PMC6049916 (part 36 of 145)
